Paper: PMC5391022
Gene lists read by software from the paper's tables and supplementary files (Rummagene). Names were converted to human gene symbols, whatever the organism studied; row order is not kept.

Column: pone.0175511.s001.docx-0-Unnamed_6
Caption: The relative m RNA expression of apoptosis-related facors in EuE and EE before and after LUAO in 10 cases.E1/E2: EuE abtained before and after LUAO; A1/A2: EE abtained before and after LUAO.(DOCX)  Click here for additional data file
Genes (5): AIFM1 BAX DDIT3 GAPDH TRADD
